Source: Rummagene, which extracts columns of genes from supplementary tables. Genes are given as human symbols even where the study used another organism, and not in the table's order.

Genes (9): CCL3, CCL4, CCL5, CCL8, CD40, CXCL2, IL6, TLR3, TLR7
Column: NIHMS1560162-supplement-5.docx-0-Gene
Caption: 18S or Tubb5 levels. The sequence-specific primers used in this study are shown in **Table S4**

Paper: PMC7053418
